Paper: PMC11020761
Gene lists read by software from the paper's tables and supplementary files (Rummagene). Names were converted to human gene symbols, whatever the organism studied; row order is not kept.

Column: pone.0302041.s002.pdf-0-Unnamed_0
Genes (10): SLC2A4 SLC2A3 SLC2A12 SLC2A7 SLC2A6 SLC2A1 SLC2A2 SLC5A1 SLC2A5 SLC5A2
